Gene lists read by software from the paper's tables and supplementary files (Rummagene). Names were converted to human gene symbols, whatever the organism studied; row order is not kept.

Genes (1480): ABCA1, ABCA2, ABCA8, ABCD2, ABCE1, ABHD5, ABHD6, ABI3BP, ABLIM2, ACBD7, ACSBG1, ACSL1, ACSL6, ACTA2, ACTL6B, ADA2, ADAM12, ADAM17, ADAMTS4, ADAP1, ADCY1, ADCY2, ADCY5, ADD2, ADGRB3, ADGRL4, ADIPOR2, ADIRF, ADORA3, AGAP2, AGPAT4, AGT, AGTPBP1, AHNAK2, AHR, AIF1L, AIFM3, AJAP1, AK2, AK5, AKAP12, AKAP19, AKAP5, AKAP6, AKR1C1, AKT3, ALCAM, ALDH1A1, ALDH2, ALDOC, ALG8, AMN1, AMOT, AMPH, AMY2B, ANGPT2, ANGPTL2, ANK2, ANK3, ANKRD29, ANKRD50, ANKS1B, ANLN, ANO3, ANO4, ANO5, ANOS1, ANTXR2, ANXA2, ANXA5, AP3B2, APBA1, APBB1IP, APH1A, APLNR, APLP1, APOD, AQP1, ARFGEF3, ARFIP1, ARHGAP11A, ARHGAP15, ARHGAP18, ARHGAP26, ARHGAP32, ARHGAP44, ARHGEF37, ARHGEF6, ARL6IP6, ARPC1A, ARPP21, ARRB1, ARRDC3, ASPA, ASPM, ATAD2, ATAD5, ATG4C, ATL1, ATL3, ATP11C, ATP1A2, ATP1A3, ATP2B1, ATP2B2, ATP2B3, ATP6V0E1, ATP8A1, ATP8A2, ATRNL1, B2M, B3GALT2, B3GNT5, BACE2, BAMBI, BAZ1A, BCAN, BCAS1, BCAT1, BCHE, BCL2L2, BEST1, BEX1, BGN, BICD1, BIRC5, BLM, BLNK, BMP8A, BOK, BRIP1, BSCL2, BSN, BTN2A1, BTN2A2, BTN3A1, BTN3A2, BTN3A3, BUB1, BUB1B, C10orf90, C11orf24, C11orf87, C1QC, C1orf115, C1orf162, C1orf198, C21orf91, CA11, CA12, CA2, CABLES1, CABP1, CACNA1A, CACNA1B, CACNA1E, CACNA2D1, CACNA2D3, CACNB1, CACNB2, CACNB3, CACNB4, CACNG2, CACNG3, CADM3, CADPS, CADPS2, CALB1, CALB2, CALD1, CALM3, CALN1, CALR, CALU, CALY, CAMK1D, CAMK1G, CAMK2A, CAMK2B, CAMK2G, CAMK4, CAMKK2, CAMKV, CAMTA1, CAP2, CAPN5, CARNS1, CASP3, CAV1, CAV2, CBFB, CBLN2, CBLN4, CBX7, CCDC177, CCDC3, CCDC80, CCK, CCN1, CCNA2, CCNB1, CCNB2, CCND1, CCNE2, CCR1, CCSER1, CD151, CD180, CD22, CD24, CD248, CD276, CD300A, CD37, CD38, CD44, CD53, CD68, CD84, CD93, CDC20, CDC42SE1, CDC45, CDC6, CDC7, CDCA2, CDCA7L, CDH12, CDH18, CDH19, CDH2, CDH8, CDH9, CDK1, CDK18, CDK2, CDK4, CDK6, CDKL2, CDKL5, CDKN3, CELF4, CELF5, CENPE, CENPF, CENPI, CENPK, CENPU, CEP170B, CEP55, CERCAM, CERS2, CFL2, CHD5, CHEK1, CHGA, CHGB, CHML, CHMP2B, CHN1, CHN2, CHRM1, CHRNB2, CHST1, CHST11, CIP2A, CIT, CITED1, CKAP2, CKAP2L, CKLF, CKS2, CLCA4, CLCN4, CLDN11, CLDND1, CLEC5A, CLIC4, CLMN, CLSPN, CLSTN2, CLSTN3, CMTM3, CMTM5, CMTM6, CNDP1, CNIH2, CNKSR2, CNN2, CNN3, CNNM1, CNP, CNTN1, CNTN2, CNTN5, CNTNAP1, CNTNAP2, CNTNAP4, COL1A2, COL3A1, COL4A1, COL4A2, COLGALT1, COQ2, CPEB3, CPED1, CPLX2, CPM, CPNE4, CPNE6, CREG1, CREG2, CRHBP, CRISPLD1, CRYM, CSF1R, CSPG4, CSRP1, CST3, CTHRC1, CTNNA3, CTSB, CTSO, CX3CR1, CXADR, CXCL10, CXCL16, CXCL8, CXCR4, CYB5R2, CYFIP1, CYP27A1, CYP2J2, CYP4X1, CYP7B1, CYREN, CYTH1, DAAM2, DAPK1, DBNDD2, DCAF12, DCLK1, DCX, DDX39A, DEPDC1, DEPDC1B, DEPTOR, DGKB, DGKE, DHCR24, DIAPH3, DIO2, DIPK1A, DIRAS2, DIXDC1, DLG2, DLG4, DLGAP1, DLGAP2, DLGAP5, DMTN, DNAAF11, DNAJA4, DNAJB1, DNAJB11, DNAJB5, DNAJC6, DNER, DNM1, DOC2A, DOCK10, DOCK11, DOCK2, DOCK5, DOCK7, DOCK8, DOCK9, DOK6, DPP10, DPYSL3, DPYSL5, DRC11, DSEL, DTL, DTX3L, DUSP6, DYNC1I1, DYNLT1, ECT2, EDA2R, EDIL3, EDNRA, EEF1A2, EEIG1, EFHD1, EFNA5, EGR1, EIF4A2, EIF4E3, EIF4H, ELAPOR2, ELAVL2, ELF1, ELK3, ELMO1, ELMOD1, ELOVL1, ELOVL4, EML4, EMP1, ENC1, ENHO, ENO2, ENPEP, ENPP2, ENPP4, ENPP5, ENPP6, EPB41L2, EPB41L4B, EPCIP, EPHA4, EPHA6, EPHB6, ERAP2, ERBB3, ERC2, ERI1, ESM1, ETNPPL, ETS1, ETV1, ETV5, ETV6, EVI2A, EVI2B, EXO1, EZH2, F2R, FA2H, FABP3, FAIM2, FAM107A, FAM107B, FAM111A, FAM111B, FAM114A1, FAM135B, FAM13C, FAM81A, FANCI, FAXDC2, FBXL16, FBXO2, FBXO5, FBXW7, FCGR2A, FDXACB1, FGF1, FGF12, FGF13, FGF14, FGFR2, FGFR3, FIBIN, FKBP10, FKBP14, FKBP1A, FLNA, FLRT2, FMNL2, FN1, FN3K, FNDC3B, FNDC9, FNTB, FOLH1, FOLR2, FOXD4L3, FOXM1, FPR3, FREM2, FTL, FUCA2, FUT8, FUT9, FXYD1, G0S2, GABARAPL1, GABBR1, GABBR2, GABRA1, GABRA2, GABRA4, GABRA5, GABRB1, GABRB2, GABRB3, GABRG1, GABRG2, GAD1, GAL3ST1, GALNT1, GALNT17, GANAB, GARNL3, GART, GAS2L3, GAS7, GATC, GBE1, GDA, GDAP1, GEM, GFRA2, GGH, GGTA1, GIMAP7, GJB1, GJB6, GJC1, GLA, GLDN, GLIPR2, GLS, GLS2, GLT1D1, GLTP, GNAI1, GNAI3, GNAO1, GNB4, GNG12, GNG3, GNG4, GNS, GOLGA8A, GOT1, GPC5, GPD1, GPR12, GPR17, GPR22, GPR34, GPR37, GPR37L1, GPR63, GPR83, GPRASP1, GPRASP2, GRAMD1B, GREM1, GRIA1, GRIA2, GRIN1, GRIN2B, GRK3, GRM2, GRM3, GRM5, GRN, GSDME, GSN, GSTM5, GUCY1B1, GUSB, GYPC, H1-2, H1-3, H1-5, H2AC12, H2AC15, H2AC21, H2AC4, H2AC8, H2BC14, H2BC3, H3C1, H3C10, H3C11, H3C12, H3C2, H3C3, H3C7, H4C1, H4C13, H4C2, H4C3, H4C4, HAPLN2, HAS2, HAVCR2, HBB, HCN1, HCN2, HDAC11, HEATR1, HECW1, HELLS, HEY1, HEY2, HHATL, HHIP, HIF1A, HILPDA, HIP1, HIPK2, HJURP, HLF, HMGB2, HNMT, HOOK1, HPCA, HPCAL4, HPGDS, HPRT1, HPS3, HS6ST3, HSPA12A, HSPA1B, HSPA2, HSPA5, HSPB8, HTR1A, HTR2A, HTR5A, IBSP, ID3, ID4, IDH1, IDS, IFI16, IFI44, IFIT2, IGF2BP2, IGFBP2, IGFBP3, IGFBP5, IGFBP7, IGSF11, IGSF21, IL10RB, IL1RAP, IL1RAPL1, IMPDH1, IMPDH2, INA, IPCEF1, IPO13, IQGAP1, IQGAP2, IRAG1, IRF1, ITGA1, ITGA2, ITGA4, ITGA5, ITGAV, ITGB1, ITGB3, ITGB3BP, ITPR1, IVNS1ABP, JADE3, JAG1, JAKMIP1, JPH1, JPH3, JUN, KALRN, KAZN, KCNA1, KCNAB1, KCNAB2, KCNB1, KCNC1, KCNC2, KCNE4, KCNH1, KCNH3, KCNH7, KCNH8, KCNIP4, KCNJ10, KCNJ2, KCNJ3, KCNJ6, KCNK1, KCNMA1, KCNMB4, KCNN1, KCNQ3, KCNQ5, KCNS2, KCNV1, KDELR2, KHDRBS2, KIAA0319, KIAA0513, KIF11, KIF14, KIF15, KIF18A, KIF20A, KIF20B, KIF23, KIF2C, KIF4B, KIF5A, KIF5C, KIF6, KLHDC8A, KLHL13, KLHL2, KLHL24, KLHL32, KLHL4, KLK6, KLK7, KNL1, KNTC1, KRT222, KSR2, L1CAM, LACC1, LAMA4, LAMB1, LAMC1, LAMP5, LANCL1, LAPTM5, LARP6, LBH, LBP, LBR, LCP1, LDB2, LDLRAD3, LEF1, LGALS3BP, LGI1, LGI3, LGR5, LHFPL2, LHPP, LILRB4, LIMA1, LIMS1, LIN7A, LINGO2, LIPA, LITAF, LMAN1, LMNB1, LMO3, LONRF2, LOX, LPAR1, LPAR3, LPCAT2, LPCAT3, LPL, LPP, LRFN5, LRP2, LRRC7, LRRC8B, LRRC8D, LSM5, LY6H, LY86, LYRM9, LYVE1, LYZ, MAD2L2, MAG, MAK16, MAL, MAL2, MAML2, MAN2A1, MAP1A, MAP2, MAP2K4, MAP3K9, MAP6D1, MAP7, MAP7D2, MAPK10, MARCHF1, MARCHF3, MBNL2, MBOAT1, MBP, MCF2L2, MCHR2, MCL1, MCM10, MCM3, MCM4, MCM5, MCM7, MDK, ME1, MEGF10, MELK, MERTK, MFSD1, MFSD6, MGAT4C, MICAL2, MICU3, MKI67, MLIP, MMP14, MMP2, MMP9, MOAP1, MOB3B, MOG, MORC4, MOSPD2, MRAP2, MRC2, MRO, MSN, MSR1, MT1G, MTA2, MTHFD2, MTSS1, MTURN, MTUS1, MVB12B, MYBL2, MYC, MYD88, MYO1B, MYO1D, MYO1E, MYORG, MYOT, MYRF, MYRIP, MYT1L, NALCN, NAMPT, NAP1L2, NAP1L3, NAP1L5, NAPB, NBEA, NCAPD2, NCAPG, NCAPG2, NCAPH, NCDN, NCEH1, NCOA7, NCS1, NDC80, NDE1, NDFIP2, NDRG2, NDRG4, NEBL, NECAB1, NECAP2, NEDD1, NEDD4L, NEDD8, NEFH, NEFL, NEFM, NEGR1, NEIL3, NELL2, NES, NEURL1, NEUROD6, NGEF, NID1, NINJ1, NIPA1, NIPAL3, NKAIN2, NLGN4X, NLK, NME1, NMNAT2, NNMT, NOL4, NOL4L, NONO, NOTCH1, NOX4, NPC1, NPL, NPTN, NPTX1, NPTXR, NPY1R, NR2F2, NRGN, NRIP3, NRN1, NRSN1, NRXN1, NRXN3, NSF, NSG1, NSG2, NT5DC1, NT5DC2, NT5DC3, NT5E, NUAK1, NUF2, NUP43, NUPR1, NUSAP1, NXPE3, NXT2, OBSL1, ODC1, OGDHL, OGN, OLFM1, OLFM3, OLFML3, OLR1, OMD, OPALIN, OSBPL1A, OSMR, OXR1, P2RX7, P2RY12, P2RY13, P4HA1, PACC1, PACSIN1, PADI2, PAK1, PAK2, PAK3, PAQR4, PAQR6, PAQR8, PARM1, PARP14, PARP4, PARP9, PATL1, PAXBP1, PBK, PCDH18, PCDHB16, PCDHB3, PCLAF, PCLO, PCNA, PCP4, PCSK2, PCSK6, PDE1A, PDE1B, PDE1C, PDE2A, PDE8A, PDGFC, PDIA4, PDK4, PDP1, PDZD2, PDZD4, PECAM1, PEG3, PELI1, PEX5L, PFKFB2, PFN1, PGAP1, PGGT1B, PGM2, PGM2L1, PHACTR3, PHC1, PHLDA1, PHYHIP, PHYHIPL, PI4KA, PIANP, PIEZO2, PIP4K2A, PITPNM3, PKP4, PLA2G4C, PLA2G7, PLAAT3, PLAT, PLCB1, PLCE1, PLCL1, PLD1, PLEKHA1, PLEKHB1, PLIN3, PLK1, PLK2, PLK4, PLLP, PLOD1, PLOD2, PLP1, PLP2, PLPP1, PLVAP, PLXDC2, PMP22, PMS2, PNMA2, PNP, POC1B, PODXL, POGLUT3, POLH, POPDC1, PPFIA2, PPFIBP2, PPIB, PPM1K, PPP1R16B, PPP1R1C, PPP2R2C, PPP3CA, PPP4R4, PRC1, PRDX4, PRKCB, PRKCE, PRKCG, PRKCQ, PRKCZ, PRMT8, PRNP, PRODH, PROM1, PRR11, PRRC1, PRRG1, PRRT2, PRRX1, PSD, PSD3, PSEN1, PSMB8, PSME1, PTAFR, PTGDS, PTK2B, PTN, PTPN5, PTPRD, PTPRN, PTPRR, PTPRT, PTPRZ1, PTTG1, PTX3, PVALB, PWWP3B, PXDC1, PXK, PYGL, PYGM, QDPR, RAB11FIP4, RAB15, RAB27B, RAB3A, RAB3B, RAB3C, RAB40B, RAB6B, RAB8A, RACGAP1, RACK1, RAD51AP1, RAI14, RANBP3L, RAP1GAP2, RAPGEF4, RAPGEF5, RAPGEFL1, RASGRF1, RASGRF2, RASGRP3, RASSF2, RBFOX1, RBMS1, RBP7, RCAN2, RCN1, RDH10, REEP3, RELA, REPS2, RERG, RETREG1, RFC2, RFC3, RFTN2, RFWD3, RGS1, RGS4, RGS7, RHOG, RHOU, RIMS1, RIMS2, RIMS3, RIPK2, RIT1, RNASE1, RNASEH2A, RND3, RNF122, RNF125, RNF152, ROGDI, RORB, RP2, RPF2, RPH3A, RPL17, RPN2, RPS15A, RPS27L, RPS6KA5, RRM1, RRM2, RSPO2, RTKN, RTKN2, RTN1, RTN3, RTN4RL1, RTTN, RUMY2, RUNDC3A, RUNDC3B, RUNX1, RUNX1T1, RXFP1, RYR2, S100A10, SACK1D, SALL1, SAMD12, SAMD9, SATB2, SCAMP5, SCG5, SCIMP, SCN1A, SCN2A, SCN2B, SCN3B, SCN8A, SEC61A1, SECISBP2L, SELENBP1, SELENOP, SELPLG, SEMA3B, SEMA4D, SEMA5A, SEMA6A, SEPTIN10, SEPTIN3, SEPTIN4, SEPTIN8, SERINC5, SERPINB8, SERPINE1, SERPINH1, SERPINI1, SERTM1, SFRP4, SFT2D1, SFT2D2, SFXN5, SGK1, SGK2, SGK3, SGO1, SH3BGRL2, SH3GL2, SH3GL3, SH3PXD2A, SH3PXD2B, SH3TC2, SHANK1, SHC3, SHCBP1, SHMT2, SHTN1, SIRT2, SKA3, SKAP2, SLAIN1, SLC12A2, SLC12A5, SLC16A1, SLC17A6, SLC17A7, SLC1A2, SLC22A15, SLC24A2, SLC25A13, SLC25A18, SLC26A2, SLC2A3, SLC31A2, SLC32A1, SLC35A4, SLC35A5, SLC35D2, SLC39A12, SLC40A1, SLC43A3, SLC44A1, SLC45A3, SLC48A1, SLC4A10, SLC5A11, SLC5A3, SLC60A1, SLC6A1, SLC6A15, SLC6A7, SLC6A9, SLC7A14, SLC9A6, SLC9A9, SLCO1A2, SLCO1C1, SLCO2B1, SLCO3A1, SLITRK1, SMC2, SMC4, SMIM43, SNAI2, SNAP25, SNAP91, SNCA, SNCB, SNRNP40, SNX1, SOAT1, SOCS6, SORL1, SORT1, SOX10, SP110, SPAG5, SPARC, SPARCL1, SPATA6, SPC25, SPOCK3, SPRY1, SPRY4, SPTBN2, SPX, SRGAP1, SRPX, SRRM4, SSBP3, SSR2, SSR4, ST18, ST6GAL2, ST6GALNAC3, ST6GALNAC5, ST8SIA3, STAT3, STAT4, STC1, STEAP2, STIL, STK17A, STMN2, STMN4, STOX1, STPG1, STRN, STT3A, STX1A, STX1B, STXBP1, STXBP3, STXBP5, STXBP6, SULT4A1, SV2B, SYN1, SYN2, SYN3, SYNDIG1, SYNE2, SYNGR2, SYNJ1, SYNPR, SYP, SYT1, SYT13, SYT14, SYT16, SYT4, SYT5, SYT7, SYT9, SYTL2, TAFA1, TAFA2, TAGLN2, TAGLN3, TAP1, TBR1, TCEAL2, TCEAL3, TCF12, TCIM, TDRD6, TEAD1, TES, TESK2, TESPA1, TEX261, TF, TFPI, TGFA, TGFB1, TGFB1I1, TGFBI, TGFBR2, THBS2, THRB, TIMP1, TIMP4, TJP2, TLCD3A, TLCD4-RWDD3, TLR4, TMCC3, TMEFF1, TMEFF2, TMEM119, TMEM144, TMEM178A, TMEM209, TMEM255A, TMEM45A, TMEM59L, TMEM63A, TMEM98, TMPO, TMTC2, TMTC4, TMX1, TNC, TNFAIP6, TNFRSF12A, TNFRSF19, TNFRSF21, TNPO1, TOM1L2, TOP2A, TOR1AIP2, TP53, TP53INP1, TP53INP2, TPD52L1, TPPP, TPPP3, TPX2, TRAF4, TREM2, TRHDE, TRIM16, TRIM24, TRIM62, TRPM3, TSHZ3, TSPAN12, TSPAN15, TSPAN6, TSPAN7, TSPAN8, TSPYL2, TSPYL5, TTK, TTLL7, TTYH2, TUBA1B, TUBA4A, TUBA8, TUBB, TUBB2B, TUBB4A, TYMS, TYROBP, UACA, UBE2T, UCHL1, UCP2, UGDH, UGGT1, UGT8, UHRF1, UNC5C, UNC79, UNC80, USP1, USP53, USP54, VAMP1, VAMP2, VAMP3, VAT1, VCAM1, VCAN, VEGFA, VIM, VRK2, VSNL1, VSTM2A, VXN, WASF1, WASF2, WASF3, WDR1, WDR17, WDR76, WEE1, WIF1, WIPF1, WNK1, WSCD1, WWTR1, XRN2, YBX3, YPEL2, YWHAH, ZBTB20, ZC3HAV1, ZDHHC20, ZDHHC9, ZEB2, ZFP36L1, ZIC1, ZMAT4, ZNF117, ZNF217, ZNF25, ZNF43, ZNF462, ZNF483, ZNF488, ZNF536, ZNF627, ZNF649, ZNF678, ZNF711, ZNF93, ZWINT, ZYX
Column: Table_1.xls-DEGs-Gene_Symbol
Caption: samples by using the Affymetrix GeneChip Human Transcriptome Array 2.0 ( Figure 9A , **Table S1**)  Click here for additional data file

Paper: PMC9399357
